Paper: PMC8237113
Gene lists read by software from the paper's tables and supplementary files (Rummagene). Names were converted to human gene symbols, whatever the organism studied; row order is not kept.

Column: j-krcp-20-186.nxml--Gene
Caption: 0.1 were identified as the genetic instrument for genetically predicted amounts of alcohol use (**Table 4**)  Genetic instrument for the calculation of polygenic risk score of amounts of alcohol intakeERRFI1-RFC1KLBHZAZ1-DTADH1BADH1CAP001960.1SLC39A8MLXIPLDCTN6GNA14AGBL2AC090826.2NFAT5ARHGAP27DND1P1CRHR1MAPT-AS1ARL17BWNT3DTNA
Genes (16): NFAT5, MLXIPL, ARL17B, WNT3, DTNA, GNA14, SLC39A8, CRHR1, KLB, ARHGAP27, ERRFI1, RFC1, ADH1C, DCTN6, ADH1B, AGBL2
